Paper: PMC8278820
Source: Rummagene, which extracts columns of genes from supplementary tables. Genes are given as human symbols even where the study used another organism, and not in the table's order.

Column: fonc-11-655479.nxml--Name
Caption: activity and substrate specificity. CDKs, their cyclin interacting partners, and functions are summarized in **Table 1**  CDKs in gastrointestinal cancersCRCCDK1CDK2CDK3CDK4CDK5CDK6CDK7CDK8CDK9CDK10CDK11CDK12CDK13CDK14CDK15CDK16CDK17CDK18CDK19CDK20
Genes (19): CDK1, CDK10, CDK12, CDK13, CDK14, CDK15, CDK16, CDK17, CDK18, CDK19, CDK2, CDK20, CDK3, CDK4, CDK5, CDK6, CDK7, CDK8, CDK9
